Source: Rummagene, which extracts columns of genes from supplementary tables. Genes are given as human symbols even where the study used another organism, and not in the table's order.

Genes (14): SFRP5, TECRL, EIF1B, GRK5, PCDHGA10, ZIC5, LHX8, RASSF8, CRIP1, FXN, LYN, TRH, RPP25, HMGA2
Column: v1.xml-Table_2-Gene_name

Paper: PMC13538398
